Paper: PMC12282064
Gene lists read by software from the paper's tables and supplementary files (Rummagene). Names were converted to human gene symbols, whatever the organism studied; row order is not kept.

Column: jvi.00450-25-s0001.docx-1-Fragment
Genes (5): ATP5PF, F5, F2, F3, F7
